Paper: PMC9279364
Source: Rummagene, which extracts columns of genes from supplementary tables. Genes are given as human symbols even where the study used another organism, and not in the table's order.

Column: 41598_2022_Article_15898.nxml--Node
Caption: the Maximal Clique Centrality (MCC) method (Supplementary Table 6). We found that the first **2**  Top ranked nodes of the Core network based on MCC algorithmTOP2APBKRRM2BUB1BEXO1HMMRNCAPGCENPFCDK1CHEK1RAD51KIF20AANLNATAD2WDHD1KIF23ARHGAP11ARACGAP1FANCIMAD2L1PRIM1
Genes (21): ANLN ARHGAP11A ATAD2 BUB1B CDK1 CENPF CHEK1 EXO1 FANCI HMMR KIF20A KIF23 MAD2L1 NCAPG PBK PRIM1 RACGAP1 RAD51 RRM2 TOP2A WDHD1

Column: 41598_2022_15898_MOESM1_ESM.xlsx-Table_1-Table_S1_Differentially_expressed_mRNAs_in_plasma_and_leukocyte_samples_from_GSE157103_dataset
Caption: Based on statistical thresholds of adjusted P-value < 0.05 and \documentclass[**1**]  Supplementary Information 1
Genes (452): ABCA13 ABCB9 ACOXL ADAMTS6 ALDH1L2 ANKRD36C ANKRD45 ANLN APOL6 ARFGEF3 ARHGAP11A ARHGAP11B ARHGAP4 ARHGAP42 ARHGEF12 ARHGEF35 ASAP2 ASGR1 ASPM ATAD2 ATAD5 AURKA BAMBI BATF3 BCL2L15 BHLHA15 BHLHE41 BIRC5 BMAL2 BPI BRAT1 BRCA2 BTN3A1 BUB1 BUB1B C12orf75 CA12 CACNA2D3 CADM1 CAPS CARD9 CATIP CAV1 CAV2 CCDC150 CCNA1 CCNA2 CCNB1 CCNB2 CCNE1 CCNE2 CD24 CD38 CDC14B CDC20 CDC25A CDC25C CDC42BPA CDC45 CDC6 CDC7 CDCA2 CDCA3 CDCA5 CDCA7 CDCA8 CDK1 CDKN3 CEACAM6 CEACAM8 CENPA CENPE CENPF CENPI CENPK CENPU CEP128 CEP55 CEP97 CHAC2 CHEK1 CHLSN CHST1 CIBAR2 CIP2A CIT CKAP2L CLSPN CMPK2 COBLL1 COL4A4 CRACD CRIP2 CSNK2A3 CTSG CXCL13 DCC DDR2 DDX60 DEFA1 DEFA3 DEFA4 DENND5B DENND6B DEPDC1 DEPDC1B DERL3 DHCR24 DIAPH3 DLGAP5 DNA2 DNASE1L3 DOC2B DPP7 DSCC1 DTL DYRK3 DZIP1L E2F7 E2F8 EEF1D EGF EME1 ENHO EPSTI1 ERCC6L ERG ESCO2 ESPL1 EXO1 EYA2 EZH2 FAAH FAM111B FAM20C FAM3D FANCI FAP FBP1 FBXO16 FBXO39 FBXO43 FBXO5 FCER2 FCRL4 FN1 FOXM1 FRAS1 FRMD3 FUT7 FUT8 FXYD5 FXYD7 GALM GAREM1 GARIN5A GBGT1 GGH GINS1 GINS2 GINS4 GLDC GPR35 GPRC5D GPSM1 GRK1 GTSE1 H1-6 H2BC11 H2BC15 H2BC17 H2BC7 H2BC8 H2BC9 H4C8 HAAO HASPIN HBA2 HELLS HERC5 HESX1 HFM1 HJURP HMMR HMOX1 HSPB1 IER5L IFI27 IFI44 IFI44L IFIH1 IFIT1 IFIT2 IFIT3 IFIT5 IGF1 IGLL5 INAVA INHBA IQGAP3 IRAK2 IRF4 ITGA8 ITGA9 ITM2C JCHAIN JOSD2 KCNA2 KCNN3 KCNQ5 KCTD14 KIAA1614 KIAA1958 KIF11 KIF14 KIF15 KIF18A KIF18B KIF20A KIF23 KIF24 KIF2C KIF4A KIFC1 KLHL14 KNL1 LAMC1 LAX1 LDLR LEP LETM2 LMAN1 LOC114841035 LONRF3 LTB LTF MACC1 MAD2L1 MANEA MARCO MATN2 MCM10 MCM2 MCM4 MCM6 MED12L MELK MET METRNL MIXL1 MKI67 MLXIPL MMP17 MMP8 MND1 MNS1 MOSPD3 MOXD1 MS4A3 MX1 MYB MYBL2 MYO1B MYO1D MYO3B MYZAP MZB1 NAPRT NAPSA NAV2 NBPF20 NCAPG NCAPG2 NCAPH NDC80 NDUFC2-KCTD14 NEIL3 NEK2 NES NET1 NEURL1 NHERF2 NNMT NOP53 NOXA1 NUF2 NUGGC NUSAP1 OAS1 OAS2 OAS3 OASL OBSL1 OIP5 OLR1 OR2B2 OR52K1 ORC1 ORC6 OTOF OXTR PALM2AKAP2 PARM1 PARP14 PARPBP PBK PCLAF PHKA1 PKHD1L1 PLAAT2 PLCB4 PLK1 PLK4 PLS1 PLSCR4 POLE2 POLQ POU2AF1 PPP1R17 PRC1 PRRG4 PRRT4 PSAT1 PTH2R PTX3 PYCR1 RAB17 RACGAP1 RAD51 RAD51AP1 RAD54L RAPGEF5 RASGRP3 RBM24 RGS13 RGS16 RHOBTB1 RNASE3 RPH3A RPL8 RRM2 RSAD2 RUMY1 RUMY2 RUMY4 SACK1D SCAND1 SCD SCN5A SCNN1B SCT SDC1 SELENOI SEMA6B SGO1 SH3GL3 SH3TC1 SH3TC2 SHC2 SHCBP1 SHD SIGLEC1 SKA1 SKA3 SLC12A9 SLC15A3 SLC16A14 SLC22A16 SLC27A2 SLC2A5 SLC35F2 SLC39A4 SLC8A3 SMC2 SMIM38 SMTNL1 SNAPC2 SPAG5 SPATS2 SPATS2L SPC25 SPINK4 STAB2 STARD4 STIL STK32C STMN1 STOX2 SUCNR1 SUV39H2 TAGLN TARM1 TCF19 TCN1 TEDC2 TENT5C TEX2 TEX9 TICRR TIMELESS TJP1 TK1 TLCD4 TMEM255A TMEM52B TMEM92 TNFRSF13B TNFRSF17 TNFRSF4 TNFRSF6B TNNI2 TOP2A TPGS1 TPPP3 TPX2 TRAM2 TRIM5 TRIM6 TRIP13 TROAP TRPV3 TSHR TTC9 TTK TTLL7 TWF2 TXNDC5 TYMS UAP1 UBE2C UBE2T UCHL1 UHRF1 USP18 VMO1 WDHD1 WDR76 WEE1 XAF1 XK XRCC2 ZC3HAV1L ZCCHC2 ZNF215 ZNF358 ZNF367 ZNF524 ZNF684 ZNF837 ZP1 ZWILCH ZWINT

Column: 41598_2022_15898_MOESM1_ESM.xlsx-Table_6-Table_S6_11_topological_parameters_of_the_Core_network_nodes_using_cytoHubba
Caption: Based on statistical thresholds of adjusted P-value < 0.05 and \documentclass[**1**]  Supplementary Information 1
Genes (72): ANLN ARHGAP11A ATAD2 BAMBI BUB1B CAV1 CCNA1 CCNE1 CCNE2 CDC25A CDC7 CDK1 CENPF CEP97 CHEK1 CIT DCTPP1 DENND5B DEPDC1B E2F7 ERG EXO1 EZH2 FANCI FRAS1 GTF2F2 HMMR HMOX1 IFIT5 IGF1 IRF4 KIF20A KIF23 LDLR MAD2L1 MED12L MYB MYBL2 MYO1D NAV2 NCAPG OAS1 OLR1 PBK PLSCR4 POLA1 POLA2 POLQ PRIM1 PRIM2 PSAT1 RACGAP1 RAD51 RBM24 RGS16 RRM2 SCD SLC12A9 SLU7 SPATS2L TCF12 TJP1 TK1 TOP2A TTC9 TXNDC5 UCHL1 WDHD1 WEE1 XK ZCCHC2 ZNF367

Column: 41598_2022_15898_MOESM1_ESM.xlsx-Table_7-Table_S7_Drug-gene_interactions_based_on_DGIdb
Caption: Based on statistical thresholds of adjusted P-value < 0.05 and \documentclass[**1**]  Supplementary Information 1
Genes (10): CDK1 CHEK1 ERG EXO1 HMMR MYB PBK RACGAP1 RRM2 TOP2A
